Gene lists read by software from the paper's tables and supplementary files (Rummagene). Names were converted to human gene symbols, whatever the organism studied; row order is not kept.

Genes (181): HIVEP3, IPO11, KISS1, ADARB2, CUX1, FRAS1, GRAMD1B, SLC8A1, KIF5C, DSP, DPYD, SNX29, DHRS3, ATP4B, IP6K2, WDR54, CHRM3, CTNNA2, WNT4, MEIS1, TELO2, SKI, SETDB1, ORMDL3, SP9, ATP2A2, SPEG, RTN4RL1, SSBP3, PKNOX2, WSCD1, DLGAP3, C1QTNF8, GSG1, SPATA16, RAB3B, EFHD2, TRIM65, KLHL29, OR6K3, POMC, LMTK2, FAM89A, CXCR4, SNED1, LRRC8D, UBE4B, GUK1, KIF21B, IGFN1, KIF26B, SYCP1, LYSMD2, PBX2, BOC, ZRANB3, PLEKHA2, ADSS2, TLX2, PLIN1, ANXA4, MAEA, GALNT18, SYDE2, NFIA, CRYGA, USP2, AIRIM, PSD, AP5Z1, TGFA, DPYSL4, ANKRD11, RPH3AL, ALLC, AFF3, OR6N1, BSX, SEMA4F, GALNT2, TNFRSF1B, ROR1, RAP1GAP, RNF220, AACS, DISP3, CASZ1, KIAA0040, NEFM, SEPTIN9, LEPR, MAD1L1, PDGFA, SHANK2, KIAA0319L, SYNGAP1, TRPV4, DAPL1, C4BPA, GNG5, TCF21, ARL4C, HTRA1, NSD1, RPTOR, CCM2L, OR6P1, SPTBN2, MRC2, SERPINF2, MKNK2, ABCC2, TRAPPC12, CETN1, RNF11, SLC2A10, LTBP1, MAPKAPK2, FES, S100A10, KLC1, SLC12A7, CBFA2T3, ST3GAL5, EDAR, FCRL1, SSBP2, DIP2C, FUBP1, WDTC1, ADGRB2, SCARA5, SRSF4, PUM1, PRDM16, ZIC4, PCNX2, HTR1D, PACS2, LRMDA, B3GLCT, CCDC88B, MAP2K3, ARHGEF28, CYTH1, GSE1, BABAM2, DPP10, UGT8, CRYBB2, CLYBL, GREB1, STEAP4, IQGAP3, LRP8, GRIK5, BTG2, NFASC, TRAF3, PLCH2, LDLRAP1, ARHGEF7, SLC13A3, ACTN3, CHTF18, HOXC4, S100A8, ARNT, TAC1, C1D, PDE11A, ACOT7, HCK, EP300, TTLL6, LRRFIP1, PHLDA3, SAG, SPAG16, CTSK, CCDC88C
Column: Table2.xlsx-Supplementary_Data_S2-Unnamed_10
Caption: Click here for additional data file

Genes (219): LMTK2, ZRANB3, MAP2K3, SNX29, CD58, PDE11A, UQCC4, EPHA2, NFIA, MGRN1, PLEKHA2, ORMDL3, PBX2, BOC, C4BPA, DPYSL4, GNG5, KIF5C, SCARA5, TCF21, PLCH2, RPTOR, EP300, DPYD, RNF11, SYCP1, RPH3AL, RAP1GAP, DLGAP3, CHRM3, CETN1, GGPS1, ARTN, NEFM, CCM2L, ACMSD, MAD1L1, SAG, SLX9, SYDE2, SEPTIN9, GALNT2, DPP10, TLX2, PLIN1, CCDC88B, PLXNA2, WDR54, WDTC1, KIF21B, ARHGEF7, MRC2, CBFA2T3, HCK, AP5Z1, BSX, DSP, KLHL29, CUX1, S100A10, SLC13A3, S100A8, FRAS1, PACS2, KLC1, AIRIM, NFASC, OR6P1, KISS1, TBX15, TSNARE1, PHLDA3, GRIK5, KCNAB2, SEMA4F, DIP2C, ACTN3, CDC25B, RAB3B, UGT8, AACS, TRIM65, EDAR, TRPV4, ZIC4, LTBP1, ITPKB, HTR1D, FUBP1, LRRC8D, L1TD1, LCE1E, ARL4C, KIAA0040, TRAF3, LYSMD2, CTNNA2, ARHGEF28, ATP2A2, DISP3, FEZ2, SKI, TNFRSF1B, GUK1, B3GLCT, SSBP3, HIVEP3, SNTG2, KIF26B, ZCCHC14, PSD, POMC, ZAP70, TGFA, ADSS2, KIDINS220, ANXA4, AGAP1, CACNA2D3, ASCL2, C1QTNF8, KIAA0319L, ADGRB2, LRMDA, UBE4B, TELO2, AFF3, SLC8A1, TAC1, MAEA, GALNT18, ATP4B, ABCC2, SPEG, SLC6A9, SPATA16, LDLRAP1, PUM1, SETDB1, LRP8, SPAG16, WNT4, SP9, STEAP4, ALLC, PIEZO1, HMGCL, GSE1, ARNT, HOXC4, NSD1, ACKR1, DNASE1, DHRS3, TBC1D16, CCDC88C, FCRL1, TTLL6, AJAP1, CXCR4, TRAPPC12, HDAC5, PCNX2, PRDM16, CASZ1, CYTH1, CTSK, MKNK2, ROR1, SNED1, SLC12A7, SRSF4, HTRA1, ADARB2, IQGAP3, RTN4RL1, BABAM2, FES, LPAR3, MEIS1, CRYBB2, ANKRD11, LEPR, SSBP2, DTL, FAM89A, SPTBN2, GRAMD1B, SYNGAP1, SHANK2, ST3GAL5, SLC2A10, IPO11, IGFN1, USP2, WSCD1, IP6K2, C1D, GSG1, SLAMF7, DAPL1, CHTF18, FBRSL1, PKNOX2, CRYGA, OR6K3, CLYBL, ACOT7, GREB1, SERPINF2, BTG2, RUFY4, RNF220, PDGFA, MAPKAPK2, LRRFIP1, MGAT5, OR6N1, EFHD2
Column: Table1.xlsx-Supplementary_Data_S1-Unnamed_4
Caption: Click here for additional data file

Paper: PMC10513500
